Paper: PMC12866579
Gene lists read by software from the paper's tables and supplementary files (Rummagene). Names were converted to human gene symbols, whatever the organism studied; row order is not kept.

Column: 12974_2025_Article_3660.nxml-Table_1-Gene
Genes (7): GAPDH, IL10, IL18, IL6, MRC1, NLRP3, TNF
